Gene lists read by software from the paper's tables and supplementary files (Rummagene). Names were converted to human gene symbols, whatever the organism studied; row order is not kept.

Genes (17): PIM1 TREM1 AQP9 CXCL9 PLA2G2D TYRP1 COL6A3 CIART MLANA NEURL4 BMP4 CXCL6 SERPINB5 DSG1 VSNL1 TEF TYR
Column: 41598_2021_Article_4248.nxml--DE
Caption: The meta-analysis identified 154 up-regulated and 58 down-regulated genes (Table **3**)  Top differentially expressed genes identified in the meta-analysisGSE2513Up-regulated genesSPRR3SPRR1BOLFM4KERATFF1ASPNGJA1KRT3S100PKRT16Down-regulated genesFOSFOSBWIF1NR4A2DUSP1TFPI2TNNI2CYP26A1IGFBP3IER2BTG2

Genes (21): KERA GJA1 KRT3 CYP26A1 SPRR3 DUSP1 FOS IER2 TNNI2 TFPI2 BTG2 TFF1 FOSB KRT16 OLFM4 NR4A2 WIF1 ASPN IGFBP3 S100P SPRR1B
Column: 41598_2021_Article_4248.nxml--Genes

Paper: PMC8741985
